Paper: PMC10011090
Gene lists read by software from the paper's tables and supplementary files (Rummagene). Names were converted to human gene symbols, whatever the organism studied; row order is not kept.

Column: Table1.docx-0-Genes_from_four_senescence-related_pathways
Caption: Click here for additional data file
Genes (258): ACD, ADGRB1, AGO1, AGO3, AGO4, ANAPC1, ANAPC10, ANAPC11, ANAPC15, ANAPC16, ANAPC2, ANAPC4, ANAPC5, ANAPC7, APAF1, ASF1A, ATM, ATR, BAX, BBC3, BID, BMI1, CABIN1, CASP3, CASP8, CASP9, CBX2, CBX4, CBX6, CBX8, CCNA1, CCNA2, CCNB1, CCNB2, CCNB3, CCND1, CCND2, CCND3, CCNE1, CCNE2, CCNG1, CCNG2, CD82, CDC16, CDC23, CDC26, CDC27, CDK1, CDK2, CDK4, CDK6, CDKN1A, CDKN1B, CDKN2A, CDKN2B, CDKN2C, CDKN2D, CEBPB, CHEK1, CHEK2, COP1, CTC1, CXCL8, CYCS, DDB2, E2F1, E2F2, E2F3, EED, EHMT1, EHMT2, EI24, EP400, ERCC1, ERF, ETS1, ETS2, EZH2, FAS, FOS, FZR1, GADD45A, GADD45B, GADD45G, GTSE1, H1-0, H1-1, H1-2, H1-3, H1-4, H1-5, H2AB1, H2AC14, H2AC20, H2AC4, H2AC6, H2AC7, H2AC8, H2AJ, H2AX, H2AZ1, H2AZ2, H2BC1, H2BC10, H2BC11, H2BC12, H2BC12L, H2BC13, H2BC14, H2BC15, H2BC17, H2BC21, H2BC26, H2BC3, H2BC4, H2BC5, H2BC6, H2BC7, H2BC8, H2BC9, H3-3A, H3-3B, H3-4, H3C1, H3C10, H3C11, H3C12, H3C13, H3C14, H3C15, H3C2, H3C3, H3C4, H3C6, H3C7, H3C8, H4C1, H4C11, H4C12, H4C13, H4C14, H4C15, H4C2, H4C3, H4C4, H4C5, H4C6, H4C8, H4C9, HIRA, HMGA1, HMGA2, ID1, IFNB1, IGF1, IGFBP3, IGFBP7, IL1A, IL6, JUN, KAT5, KDM6B, LMNB1, MAP2K3, MAP2K4, MAP2K6, MAP2K7, MAP3K5, MAP4K4, MAPK1, MAPK10, MAPK11, MAPK14, MAPK3, MAPK7, MAPK8, MAPK9, MAPKAPK2, MAPKAPK3, MAPKAPK5, MDM2, MDM4, MINK1, MME, MOV10, MRE11, NBN, NFKB1, PERP, PHC1, PHC2, PHC3, PIDD1, PLA2R1, PMAIP1, POT1, PPM1D, PTEN, RAD50, RB1, RBBP4, RBBP7, RCHY1, RELA, RING1, RNF2, ROMO1, RPRM, RPS27A, RPS6KA1, RPS6KA2, RPS6KA3, RRM2, RRM2B, SCMH1, SERPINB5, SERPINE1, SESN1, SESN2, SESN3, SFN, SHISA5, SIAH1, SP1, STAT3, STEAP3, SUZ12, TERF1, TERF2, TERF2IP, TERT, TFDP1, TFDP2, THBS1, TINF2, TNFRSF10B, TNIK, TNRC6A, TNRC6B, TNRC6C, TP53, TP53AIP1, TP53I3, TP73, TSC2, TXN, UBA52, UBB, UBC, UBE2C, UBE2D1, UBE2E1, UBE2S, UBN1, VENTX, WNT16, WRN, ZMAT3
